Paper: PMC2920453
Gene lists read by software from the paper's tables and supplementary files (Rummagene). Names were converted to human gene symbols, whatever the organism studied; row order is not kept.

Column: v1.xml-Table_1-Unnamed_0
Genes (31): MST1, FLT1, MAP4K1, TAOK3, PDGFRB, STK24, LCK, MAP3K2, TAOK1, DDR1, FGFR4, CAMK1D, FLT4, TEK, BLK, STK26, EPHB6, CSF1R, JAK3, MET, MAP3K3, FGFR2, MAP4K5, FGFR3, MAPK7, FRK, TIE1, KIT, FGFR1, KDR, MAP4K3
